Paper: PMC7115761
Source: Rummagene, which extracts columns of genes from supplementary tables. Genes are given as human symbols even where the study used another organism, and not in the table's order.

Column: main.nxml--Compound
Genes (5): ACOX1 CFP LIAS PAH PC
